Paper: PMC10307838
Gene lists read by software from the paper's tables and supplementary files (Rummagene). Names were converted to human gene symbols, whatever the organism studied; row order is not kept.

Column: 41418_2023_1170_MOESM10_ESM.xlsx-Sheet_1-Table_S2_p53-dependent_targets_influenced_by_JMY_depletion
Caption: on gene expression during the DNA damage response we performed transcriptomic analysis (RNA-sequencing) in U**2**  SI Table 2
Genes (154): ABCA12, ACTA2, AEN, AIFM2, AK3, AKT3, ALOX5, AMOTL1, AMZ2, APOBEC3C, ARC, ARHGEF3, ASCC3, ASTN2, ATF3, BAX, BBC3, BIRC5, BLOC1S2, BNIP3L, BTBD10, BTG1, BTG2, BTG3, CATSPERG, CAV1, CCDC90B, CCNG1, CDKN1A, CERS5, CLDN1, CLP1, COQ8A, CROT, CSF1, CYFIP2, DCP1B, DDB1, DDB2, DDIT4, DDR1, DHRS3, DRAM1, DUSP11, EBI3, EFNB1, ENC1, EPHA2, FBXO22, FBXO32, FCHSD2, FDXR, FLRT2, FOS, FOSL1, GADD45A, GADD45B, GPC1, GPX1, HES1, HHAT, HSD17B3, ICOSLG, IER5, IGDCC4, IGFBP7, IKBIP, INPP1, ITGA3, KITLG, KRT15, LAPTM5, LIF, LMNA, LRPAP1, LRPPRC, MCC, MFAP3L, MIMS2, MKNK2, MLH1, MR1, MRPL49, MYOF, NADSYN1, NDRG1, NKAIN4, NTPCR, NUPR1, PADI4, PAQR7, PERP, PGAP1, PGPEP1, PHLDA3, PHPT1, PIDD1, PLCL2, PLK2, PLTP, PLXNB1, POLH, PPFIBP1, PPM1D, PPP1R3C, PPP4R3A, PRDM1, PRODH, PTEN, PTP4A1, RAP2B, RBM38, RETSAT, RGS16, RND3, RNF19B, RPS19, RPS27L, RRM2B, S100A2, SARS1, SCN2A, SERTAD1, SESN1, SESN3, SLC44A5, SLC4A11, SLC9A1, SNX2, STEAP3, STX6, SUSD6, TEP1, TGFA, TIGAR, TLR3, TM7SF3, TMEM63B, TNFRSF10B, TNFRSF10C, TP53I3, TP53INP1, TRIAP1, TRIM38, TRIM5, TRIML2, VDR, VWCE, XPC, XRCC5, ZMAT3, ZNF195, ZNF219, ZNF385A

Column: 41418_2023_1170_MOESM10_ESM.xlsx-Sheet_1-Unnamed_1
Caption: on gene expression during the DNA damage response we performed transcriptomic analysis (RNA-sequencing) in U**2**  SI Table 2
Genes (153): ABCA12, ACTA2, AEN, AIFM2, AK3, AKT3, ALOX5, AMOTL1, AMZ2, APOBEC3C, ARC, ARHGEF3, ASCC3, ASTN2, ATF3, BAX, BBC3, BIRC5, BLOC1S2, BNIP3L, BTBD10, BTG1, BTG2, BTG3, CATSPERG, CAV1, CCDC90B, CCNG1, CDKN1A, CERS5, CLDN1, CLP1, COQ8A, CROT, CSF1, CYFIP2, DCP1B, DDB1, DDB2, DDIT4, DDR1, DHRS3, DRAM1, DUSP11, EBI3, EFNB1, ENC1, EPHA2, FBXO22, FBXO32, FCHSD2, FDXR, FLRT2, FOS, FOSL1, GADD45A, GADD45B, GPC1, GPX1, HES1, HHAT, HSD17B3, ICOSLG, IER5, IGDCC4, IGFBP7, IKBIP, INPP1, ITGA3, KITLG, KRT15, LAPTM5, LIF, LMNA, LRPAP1, LRPPRC, MCC, MFAP3L, MIMS2, MKNK2, MLH1, MR1, MRPL49, MYOF, NADSYN1, NDRG1, NKAIN4, NTPCR, NUPR1, PADI4, PAQR7, PERP, PGAP1, PGPEP1, PHLDA3, PHPT1, PIDD1, PLCL2, PLK2, PLTP, PLXNB1, POLH, PPFIBP1, PPM1D, PPP1R3C, PPP4R3A, PRDM1, PRODH, PTEN, PTP4A1, RAP2B, RBM38, RETSAT, RGS16, RND3, RNF19B, RPS19, RPS27L, RRM2B, S100A2, SCN2A, SERTAD1, SESN1, SESN3, SLC44A5, SLC4A11, SLC9A1, SNX2, STEAP3, STX6, SUSD6, TEP1, TGFA, TIGAR, TLR3, TM7SF3, TMEM63B, TNFRSF10B, TNFRSF10C, TP53I3, TP53INP1, TRIAP1, TRIM38, TRIM5, TRIML2, VDR, VWCE, XPC, XRCC5, ZMAT3, ZNF195, ZNF219, ZNF385A
